Paper: PMC8252583
Source: Rummagene, which extracts columns of genes from supplementary tables. Genes are given as human symbols even where the study used another organism, and not in the table's order.

Column: PROS-81-433-s001.docx-1-Gene
Caption: included 188 African American patients and 669 Caucasian patients (see Table 1 and Table **S1**)  Supporting information  Click here for additional data file
Genes (26): RECQL4, NBN, MITF, MUTYH, BRCA1, RET, MSH2, NF1, ATR, PALB2, BRCA2, PMS2, MRE11, NTHL1, CDKN2A, TP53, APC, ATM, RAD51D, HOXB13, TSC2, FH, MSH6, CDKN1C, BLM, CHEK2

Column: PROS-81-433-s001.docx-2-Gene
Caption: included 188 African American patients and 669 Caucasian patients (see Table 1 and Table **S1**)  Supporting information  Click here for additional data file
Genes (61): RAD51D, SDHA, STK11, POLD1, POLE, TERT, MSH6, MET, RECQL4, APC, WRN, ATM, BARD1, MSH3, CDH1, RAD50, HRAS, BRCA2, NTHL1, PHOX2B, TP53, CASR, CDK4, AXIN2, CDKN2A, MLH1, CTNNA1, SUFU, BRIP1, ALK, BRCA1, RET, NF1, PALB2, DICER1, MUTYH, BLM, FANCA, GATA2, MEN1, SDHB, RB1, MAX, SMAD4, CEBPA, HOXB13, BAP1, NF2, PDGFRA, PMS2, CHEK2, TSC2, DIS3L2, NBN, POT1, RAD51C, BMPR1A, KIT, PTCH1, SDHC, WT1
